Paper: PMC7552962
Source: Rummagene, which extracts columns of genes from supplementary tables. Genes are given as human symbols even where the study used another organism, and not in the table's order.

Column: fphar-11-525020.nxml--Channels
Caption: analysis of the literature highlighted 10 ion channels associated to the Wnt pathway ( **Table 1**)  Role of ion channels in regulating Wnt pathway activity in cancersKCNQ1hERGCFTRClC-2TRPV4TRPM4TRPM8TRPC5P2X7ASIC1a
Genes (7): CFTR, KCNQ1, TRPM8, TRPM4, P2RX7, TRPC5, TRPV4
